Paper: PMC10624687
Gene lists read by software from the paper's tables and supplementary files (Rummagene). Names were converted to human gene symbols, whatever the organism studied; row order is not kept.

Column: 41467_2023_42784_MOESM4_ESM.xlsx-Supplementary_Fig_5-Unnamed_1
Caption: Source data
Genes (5): CCNA2, CCNE2, MCM3, MCM6, PCNA
